Source: Rummagene, which extracts columns of genes from supplementary tables. Genes are given as human symbols even where the study used another organism, and not in the table's order.

Genes (69): ARID1A, ARID2, ATAD2, ATAD2B, BAZ1A, BAZ1B, BAZ2A, BAZ2B, BRD4, BRD7, BRD9, BRPF1, BRPF3, CHD3, CHD4, CREBBP, CTCF, EHMT1, EHMT2, EP300, EP400, EZH1, EZH2, INO80, KAT2A, KAT2B, KAT6A, KAT6B, KDM1A, KDM1B, KDM2A, KDM2B, KDM3A, KDM3B, KDM6A, KDM6B, KMT2C, KMT2D, KMT2E, KMT5B, KMT5C, KREMEN1, KREMEN2, MECOM, NSD2, NSD3, PRDM1, PRDM10, PRDM11, PRDM12, PRDM13, PRDM15, PRDM16, PRDM6, PRDM7, PRDM8, PRDM9, SETD4, SETD5, SETD6, SETDB1, SETDB2, SMARCA1, SMARCA5, SMYD2, SMYD3, SRCAP, SUV39H1, SUV39H2
Column: 41467_2024_49063_MOESM1_ESM.pdf-12-Gene_Symbol

Genes (84): AKT1, APAF1, BAD, BAK1, BAX, BBC3, BCL2, BCL2L1, BCL2L11, BCL2L2, BID, BIRC2, BIRC3, BIRC5, BNIP3L, BOK, CASP1, CASP10, CASP2, CASP3, CASP4, CASP6, CASP7, CASP8, CASP9, CDKN2A, CFLAR, CHUK, CRADD, CYCS, DFFA, DFFB, DIABLO, FADD, FAS, FASLG, GZMB, HELLS, HRK, IGF1, IGF1R, IGF2, IKBKB, IKBKG, IRF1, IRF2, IRF3, IRF4, IRF5, IRF6, IRF7, JUN, LTA, MAP2K4, MAP3K1, MAPK10, MCL1, MDM2, MYC, NFKB1, NFKBIA, NFKBIB, NFKBIE, PIK3R1, PMAIP1, PRF1, RELA, RIPK1, SCAF11, TNF, TNFRSF10B, TNFRSF1A, TNFRSF1B, TNFRSF21, TNFRSF25, TNFSF10, TP53, TP63, TP73, TRADD, TRAF1, TRAF2, TRAF3, XIAP
Column: 41467_2024_49063_MOESM4_ESM.xlsx-Fig5d-Unnamed_1

Genes (57): AIFM1, AIFM2, APAF1, BAD, BAG3, BAK1, BAX, BCL2, BID, BIK, BLK, BMF, BNIP3, BOK, CASP1, CASP10, CASP2, CASP3, CASP4, CASP6, CASP7, CASP8, CASP9, CFLAR, CRADD, DAXX, DFFA, DFFB, ENDOG, FADD, FAS, HRK, HSPA1A, IL1R1, IL1R2, IRAK1, MAPK8, MCL1, MYD88, NAIP, PEA15, PIDD1, PRKD1, PTPN13, RIPK1, TNFRSF10A, TNFRSF10B, TNFRSF10C, TNFRSF10D, TNFRSF25, TNFSF10, TOLLIP, TP53, TRADD, TRAF3, TRAF6, XIAP
Column: 41467_2024_49063_MOESM4_ESM.xlsx-Fig5d-Unnamed_9

Paper: PMC11153594
